Gene lists read by software from the paper's tables and supplementary files (Rummagene). Names were converted to human gene symbols, whatever the organism studied; row order is not kept.

Genes (104): ABI3, ADAMTS1, ADGRG1, ADORA3, ALDH2, AQP3, ASGR2, BCL2, CA2, CACNA2D2, CCL5, CCR4, CCR7, CD160, CD226, CD38, CDC25B, CHST2, CLDND1, CST7, CUX1, CX3CR1, DNAJC1, DSC2, EIF2AK1, EOMES, EPB41L3, FCGR3A, FCRL6, FEZ1, FGFBP2, GNAZ, GNG2, GNLY, GP1BA, GPR15, GPR55, GZMA, GZMB, GZMH, IFI44L, IL7R, INPP4B, ISG15, ITGB3, KLRB1, KLRD1, KLRF1, KLRK1, LGR6, LRRN3, LSR, LTB, LTBP1, MAL, MAPRE2, MTPN, MX1, MYC, NKG7, NMUR1, OAS3, ODAD4, PASK, PCDH1, PDGFD, PF4, PID1, PLAAT4, POU2AF1, PPP2R2B, PRDX6, PRF1, PRKAR2B, PRR5L, PRSS23, PTGS1, PYHIN1, RAB27B, RCAN3, RHOC, RUNX3, S1PR5, SAMD3, SASH1, SELP, SEPTIN11, SFXN1, SH2D1B, SH3BGRL2, SLAMF7, SPARC, SPON2, STAB1, STOM, TBX21, TESPA1, TGFBR3, TSPAN2, TTC38, USP28, VCAN, VCL, VSIG2
Column: ADB-22-550-s003.xls-Sheet1-gene
Caption: Supporting info item  Click here for additional data file

Genes (129): ABI3, ADAMTS1, ADGRG1, ADORA3, ALAS2, ALDH2, AQP3, ASGR2, BCL2, C1orf21, CA2, CACNA2D2, CAVIN2, CCL5, CCR4, CCR7, CD160, CD226, CD38, CDC25B, CDKN1C, CHST2, CLDND1, CST3, CST7, CUX1, CX3CR1, DGKA, DNAJC1, DSC2, EIF2AK1, EOMES, EPB41L3, FBXL16, FCGR3A, FCRL6, FEZ1, FGFBP2, FOXP3, GFI1, GNAZ, GNG2, GNLY, GP1BA, GPR15, GPR55, GUCY1A1, GZMA, GZMB, GZMH, HOPX, IFI44L, IL2RB, IL7R, INPP4B, ISG15, ITGB3, JCHAIN, KLRB1, KLRD1, KLRF1, KLRK1, LEF1, LGR6, LRRN3, LSR, LTB, LTBP1, MAL, MAPRE2, MPP1, MTPN, MX1, MYC, NKG7, NMUR1, OAS3, ODAD4, PAIP2, PASK, PCDH1, PDGFD, PDZD4, PF4, PID1, PLAAT4, POU2AF1, PPBP, PPP2R2B, PRDX6, PRF1, PRKAR2B, PRR5L, PRSS23, PTGS1, PYHIN1, RAB27B, RACK1, RCAN3, RHOC, RNF157, RUNX3, S1PR5, SAMD3, SASH1, SELP, SEPTIN11, SFXN1, SH2D1B, SH3BGRL2, SLAMF7, SPARC, SPON2, STAB1, STOM, TBX21, TCF7, TESPA1, TFPI, TGFBR3, TNFRSF13B, TSPAN2, TTC38, TUBB1, USP28, VCAN, VCL, VSIG1, VSIG2
Column: ADB-22-550-s002.xls-Table-Current_versus_never
Caption: Supporting info item  Click here for additional data file

Paper: PMC5347870
